Gene lists read by software from the paper's tables and supplementary files (Rummagene). Names were converted to human gene symbols, whatever the organism studied; row order is not kept.

Genes (16): IL7, TNFSF14, KITLG, CD274, TNFSF10, CXCL5, ADA, CXCL6, CXCL11, IL17C, CXCL9, IL18, DNER, CXCL1, NGF, CCL23
Column: DataSheet1.xlsx-Table_S8-Unnamed_3

Genes (15): IL17C, IL18, TNFSF10, CD274, CXCL11, IL7, CXCL9, CXCL6, DNER, CXCL1, CCL23, KITLG, TNFSF14, CXCL5, ADA
Column: DataSheet1.xlsx-Table_S9-Unnamed_3; DataSheet1.xlsx-Table_S10-Unnamed_1

Paper: PMC11872926
